Paper: PMC6825534
Source: Rummagene, which extracts columns of genes from supplementary tables. Genes are given as human symbols even where the study used another organism, and not in the table's order.

Column: v1.xml-Table_3-Gene_Name
Genes (7): BRCA2, CDK4, CDKN2A, MDM2, NF1, PTCH1, PTEN
